Paper: PMC11379077
Gene lists read by software from the paper's tables and supplementary files (Rummagene). Names were converted to human gene symbols, whatever the organism studied; row order is not kept.

Column: ijbsv20p4114.nxml-Table_1-Target_mRNA
Genes (6): CD68, CD14, CD80, GAPDH, MRC1, CD163
